Paper: PMC10152773
Source: Rummagene, which extracts columns of genes from supplementary tables. Genes are given as human symbols even where the study used another organism, and not in the table's order.

Column: 12964_2023_1112_MOESM1_ESM.docx-0-Gene
Caption: RNA was extracted from GC cells and neutrophils using TRIzol reagent (Roche, Switzerland), and **1**  Additional file 1: Supplementary Table 1. The sequences of primers for qPCR
Genes (6): CXCL1, CXCL2, HMGB1, TLR2, TLR4, TLR9
